Source: Rummagene, which extracts columns of genes from supplementary tables. Genes are given as human symbols even where the study used another organism, and not in the table's order.

Genes (943): ABCE1, ABHD11, ACIN1, ACTN4, ACVR1B, ADCY6, ADD3, AFDN, AFP, AGPAT2, AGR2, AGR3, AHCYL1, AHNAK, AHR, AIG1, AKAP1, AKAP12, AKAP9, ALCAM, ALDH1A1, AMBP, AMOT, AMOTL2, ANGEL1, ANK3, ANO9, ANPEP, ANXA1, ANXA11, ANXA13, ANXA2, ANXA4, ANXA5, AOPEP, APCDD1, APOA1, APOE, APP, AQP3, ARHGAP18, ARHGAP23, ARHGAP29, ARHGEF7, ARID3A, ARL14, ARL4C, ARL5B, ARLN, ARRB2, ASAH1, ASAP1, ATP1B1, ATP2B1, ATP5F1C, ATP5ME, ATXN7L3B, B2M, BACE1, BAG3, BAIAP2L2, BAMBI, BARX2, BASP1, BAZ2B, BCAM, BCAS1, BCAT1, BCL2L12, BCL3, BCL6, BEX1, BGN, BHLHE40, BMP2, BMP3, BMP4, BMP7, BNIP5, BNIPL, BOK, BRD2, BRWD1, BSG, BTG1, BTG2, C12orf75, CA7, CADM1, CADM4, CADPS, CALD1, CALU, CAMK2N1, CAPG, CAPN1, CAPN6, CAPZB, CASK, CAST, CBFA2T2, CBX4, CBX6, CCDC198, CCDC3, CCDC88A, CCL2, CCN1, CCN2, CCND2, CCND3, CCNG1, CCNL1, CD47, CD63, CD9, CDC25B, CDC42EP4, CDC42EP5, CDH12, CDH17, CDH2, CDH3, CDH6, CDHR5, CDK2AP2, CDK5RAP3, CDKN1A, CDKN1C, CDX1, CDX2, CEACAM6, CEBPB, CEBPD, CEL, CELA3A, CELA3B, CELSR1, CEMIP2, CERS6, CFL1, CFLAR, CHD3, CHDH, CHPF, CITED2, CKB, CLCA1, CLDN10, CLDN18, CLDN3, CLDN4, CLDN6, CLDN7, CLIC3, CLIC6, CLIP3, CLMN, CLN8, CLPS, CLU, CMTM7, CNN2, CNN3, CNOT11, COL14A1, COL17A1, COL18A1, COL1A1, COL1A2, COL2A1, COL3A1, COL4A2, COL5A1, COL5A2, COL6A1, COL6A2, COL6A3, COL9A3, COX17, COX7B, CPA1, CPA2, CPM, CPS1, CPXM2, CRABP2, CRAT, CREB3L1, CREB3L2, CREB3L3, CREB5, CRIP2, CSRP1, CSTB, CTNND2, CTPS2, CTRB2, CTSB, CTSC, CTSE, CTSH, CTSZ, CXCL1, CXCL12, CXCL14, CXCL16, CXCL2, CXCL3, CXCL8, CXXC5, CYB5A, CYP2S1, CYP2W1, CYSTM1, CYTL1, DAG1, DAPK1, DBI, DCN, DCX, DDIT4, DDR1, DGCR2, DHRS11, DLC1, DLK1, DLL1, DLX4, DNAJB1, DNAJC10, DNASE1, DPEP1, DPYSL2, DSC2, DSC3, DSG2, DSP, DST, DUSP1, DUSP14, DUSP2, DUSP3, DUSP4, DYRK4, ECE1, EFEMP1, EFNA1, EGFR, EGLN1, EGR1, EGR2, EHD1, EHF, EIF5, ELAPOR1, ELF3, ELMO1, ELN, EMC8, EMP1, EMP2, ENC1, ENO1, EPAS1, EPB41L4B, EPCAM, EPHA2, EPS8L3, ERBB3, ERGIC1, ERGIC3, ERN2, ERP27, ERP29, ERRFI1, ESPN, ESRP1, EVPL, EXT1, F2RL1, FABP1, FABP2, FAM3B, FARP1, FBLIM1, FBLN1, FBLN5, FBN3, FCGBP, FCGRT, FGB, FGFR1, FGFR3, FGFR4, FGFRL1, FGG, FHL1, FILIP1L, FKBP10, FKBP1A, FKBP2, FKBP4, FLNB, FLNC, FLRT2, FN1, FOS, FOSB, FOSL1, FOSL2, FOXA2, FOXA3, FOXQ1, FRAS1, FREM1, FREM2, FRZB, FSCN1, FSTL1, FTL, FXYD3, FXYD5, FXYD6, FYN, GABARAPL1, GABRP, GADD45B, GALNT2, GAPDH, GAS1, GATA3, GATA4, GATA6, GATM, GBP2, GCC2, GDA, GDF15, GDI1, GFRA3, GGCT, GIPC1, GLB1, GLS, GLTP, GNAS, GNG4, GNG5, GOLIM4, GOLM1, GP2, GPC1, GPC3, GPRC5A, GRB14, GRHL3, GRN, GSE1, GSN, GSTA1, GTF3C1, GUCA2A, GUK1, H1-0, H2BC21, HABP2, HACL2, HAND1, HAPLN1, HCAR2, HDAC11, HDLBP, HEBP2, HEPACAM2, HEPH, HES1, HES6, HEXIM1, HHEX, HID1, HIF3A, HIGD1A, HLA-A, HLA-B, HLA-C, HLA-E, HMG20B, HMGA2, HMGCS1, HMGCS2, HOOK3, HPCAL1, HPN, HSP90AA1, HSPA1A, HSPA1B, HSPA5, HSPB1, HSPB6, HSPB8, HTRA1, ID1, ID2, ID3, ID4, IDH1, IDH2, IER2, IER3, IER5, IGDCC3, IGF2, IGFBP2, IGFBP3, IGFBP4, IGFBP5, IGFBP7, IHH, IL13RA1, IL1R1, INSIG1, IRF6, IRX1, IRX2, IRX3, ISX, ISYNA1, ITGB4, ITGB5, ITIH2, ITLN1, ITPKC, JAK1, JUN, JUNB, JUND, JUP, KAT6B, KCNG1, KCTD1, KDELR2, KIF12, KIF1C, KIRREL2, KLF4, KLF5, KLF6, KLHL24, KLK1, KMT5A, KPNA2, KREMEN2, KRT1, KRT10, KRT13, KRT15, KRT18, KRT19, KRT20, KRT4, KRT5, KRT7, KRT8, KSR1, LAD1, LAMB1, LAMB3, LAMC2, LAPTM4B, LARGE1, LDLR, LDOC1, LEPROT, LGALS1, LGALS2, LGALS3, LGALS3BP, LGALS4, LIMA1, LITAF, LLGL2, LMAN2, LMNA, LMO4, LMO7, LRATD1, LRATD2, LRPAP1, LRRC59, LTBP4, LUC7L3, LURAP1L, LY6E, LYPD3, MAFF, MAL2, MANF, MAOA, MAP1B, MAP3K8, MAP7D1, MAPK3, MAPRE2, MARVELD3, MBOAT2, MCL1, MDFI, MDK, MECOM, MED15, MEIS1, MEIS2, MEP1A, MEST, METRNL, MFAP4, MGAT5, MGLL, MGP, MGST1, MGST3, MID1, MID1IP1, MIDEAS, MIMS2, MINDY2, MISP, MKI67, MLLT11, MMP2, MPC2, MPZL2, MRPS26, MRS2, MSRB1, MT2A, MTSS2, MUC1, MUC13, MUC16, MUC2, MUC5AC, MUC5B, MYDGF, MYH14, MYO10, MYO1C, NAGK, NAV1, NBEAL2, NBPF10, NBPF15, NCOA7, NCSTN, NDFIP1, NDRG1, NDRG2, NDUFA1, NECTIN1, NECTIN4, NEDD4L, NES, NEURL1, NEXN, NFE2L3, NFIA, NFIB, NFIC, NFIX, NFKB2, NFKBIA, NFKBID, NFKBIZ, NHSL3, NIBAN2, NID1, NINJ1, NKX2-1, NOMO1, NOTCH1, NOTCH3, NOVA1, NQO1, NR0B2, NR2F2, NR4A1, NR4A2, NR4A3, NR5A2, NRARP, NRCAM, NREP, NSG1, NT5DC2, NTN1, NTN4, OAT, OBSL1, ODC1, ODR4, OGN, ONECUT1, OS9, OSR2, OVOL1, P3H2, PAPSS1, PARP1, PAX1, PBX1, PCBD1, PCOLCE, PDIA3, PDLIM4, PDLIM7, PDX1, PDZRN3, PERP, PFN1, PFN2, PGAP4, PHC2, PHF19, PHGDH, PHGR1, PHLDA1, PIM3, PITX2, PKDCC, PKP3, PLA2G2A, PLAGL2, PLAU, PLAUR, PLD3, PLIN2, PLK2, PLOD1, PLP2, PLS3, PLXNB2, PMAIP1, POSTN, PPDPF, PPIB, PPIG, PPL, PPP1R13L, PPP1R14B, PPP1R15A, PPP1R9A, PPT1, PRAF2, PRDX6, PRKAR1A, PRKX, PROX1, PRR15L, PRSS1, PRSS23, PRTG, PSMD4, PTF1A, PTN, PTP4A1, PTPA, PTPN14, PTPN18, PTPRF, PXN, QKI, QPRT, QSOX1, RAB11FIP1, RAB11FIP4, RAB27A, RAB3B, RAB9A, RABL6, RARRES2, RASD1, RBFOX2, RBM47, RBM7, RBP1, RBPJ, RDH11, REEP6, REG4, RELN, REP15, RERE, RGS2, RGS3, RHOBTB3, RHOU, RHOV, RNASE1, RNASET2, RND1, RND3, RNF145, RNF216, ROCK2, RPL36, RPS18, RPS27L, RRBP1, RTL8C, RUNX1, RXRA, S100A10, S100A11, S100A14, S100A16, S100A6, S100A8, S100A9, S100P, SACK1E, SAT1, SBK1, SCAP, SCAPER, SCARA3, SCARB2, SCD, SCEL, SCGB1A1, SCGB3A2, SCGN, SCMH1, SCNN1A, SCUBE3, SDC1, SDC4, SEC24D, SEC61B, SEL1L, SELENOK, SELENOM, SELENOP, SEMA3A, SEMA4G, SEMA6A, SEPTIN6, SERF2, SERPINA1, SERPINA5, SERPINB2, SERPINF1, SERPINF2, SERPING1, SERPINH1, SESN3, SETBP1, SFN, SFRP2, SFRP5, SH2D3A, SH3BGRL3, SH3YL1, SHH, SI, SLC12A2, SLC20A1, SLC25A1, SLC25A13, SLC2A1, SLC2A3, SLC38A1, SLC38A2, SLC39A14, SLC39A9, SLC3A2, SLC40A1, SLC44A2, SLC44A4, SLC4A4, SLC7A5, SLIT3, SMAGP, SMIM24, SMTNL2, SMURF2, SOCS3, SORD, SOX2, SOX4, SOX6, SOX9, SP6, SPARC, SPATA13, SPCS3, SPIB, SPIN1, SPINK1, SPINK5, SPINT1, SPINT2, SPP1, SPRR1B, SPRR2F, SPRR3, SRF, SSR4, ST14, ST6GALNAC1, STARD10, STARD13, STAT1, STAT3, STMN3, STOM, STT3A, STX3, SUCLG1, SULF2, SULT1B1, SUMO1, SV2B, SVIL, SYNE2, SYPL1, SYTL2, TACSTD2, TAGLN2, TALDO1, TBC1D1, TCF4, TDP2, TEAD3, TENT5A, TFAP2A, TFAP2B, TFF3, TGFB2, TGFBI, THBS1, THRB, TIMP1, TIMP2, TIMP3, TINCR, TLE5, TM4SF1, TM4SF4, TM9SF3, TMBIM1, TMED10, TMEM176A, TMEM176B, TMEM79, TMPRSS4, TMSB4X, TMX1, TNC, TNFAIP2, TNFAIP3, TNFRSF12A, TNFRSF19, TNFRSF21, TNNT3, TNPO1, TOMM7, TPD52, TPM1, TPM2, TPM3, TPM4, TRIB1, TRIM16, TRIM24, TRIM29, TRIM33, TSC22D4, TSPAN3, TSPAN8, TSPYL2, TST, TSTD1, TTC9, TTR, TTYH1, TUBA1A, TUBB, TUBB2A, TUBB2B, TXN, TXNIP, UBFD1, UCHL1, UCP2, UPK1B, UPK2, UPK3BL1, USH1C, USP54, UTRN, VAMP8, VASP, VCAN, VEGFA, VEZF1, VIL1, VIM, VMP1, VSIG1, VSIG2, VTCN1, VTN, WASF2, WASF3, WDR72, WEE1, WFDC2, WFS1, WNK2, WNT6, WNT7B, XBP1, XPNPEP1, YBX3, YES1, ZBTB4, ZBTB7A, ZC3H12A, ZC3H13, ZFHX3, ZFP36, ZFP36L1, ZFPM1, ZMIZ1, ZNF185, ZNF385A, ZNF503, ZNF608, ZNF703, ZNF704, ZNF710, ZNRF3
Column: mmc3.xlsx-endoderm-gene
Caption: into 17 cell types (Figure 1C) and annotated using typical cell-specific markers (Figure S1B; **Table S2**)  Table S2. Markers for cell annotation, related to Figures 1 and 2

Genes (2496): A2M, ABCC5, ABCC9, ABHD11, ABHD12, ABHD17A, ABI3BP, ABL2, ABLIM1, ABRACL, ACAA2, ACADVL, ACAN, ACBD6, ACKR3, ACO2, ACOT9, ACTA2, ACTB, ACTC1, ACTG1, ACTG2, ACTN1, ACTN2, ACTN4, ACTR1A, ACTR2, ACTR3, ACVR1B, ACVR2A, ADA2, ADAM10, ADAM12, ADAM15, ADAM19, ADAM33, ADAMTS1, ADAMTS4, ADAMTS9, ADAP2, ADCY2, ADCY6, ADD3, ADGRA2, ADGRA3, ADGRF5, ADGRL2, ADGRL4, ADI1, ADM, ADO, ADORA3, ADRB3, AFAP1L1, AFDN, AHDC1, AHNAK, AIF1, AIF1L, AIG1, AJUBA, AKAP12, AKIRIN1, AKR1A1, AKR1B1, ALCAM, ALDH1A1, ALDH1A2, ALDOA, ALOX5, ALOX5AP, AMD1, AMOTL2, ANGPT2, ANK3, ANKRD12, ANKRD40, ANKS1A, ANLN, ANO1, ANO8, ANP32A, ANP32B, ANP32E, ANPEP, ANXA1, ANXA11, ANXA2, ANXA4, ANXA5, ANXA6, AOPEP, AP1B1, AP1S2, AP2A2, AP2M1, AP2S1, APCDD1, API5, APLN, APLNR, APLP1, APLP2, APMAP, APOD, APOE, APP, APRT, AQP3, ARC, ARF3, ARG2, ARGLU1, ARHGAP18, ARHGAP23, ARHGAP24, ARHGAP26, ARHGAP28, ARHGAP29, ARHGAP31, ARHGAP33, ARHGAP4, ARHGAP5, ARHGAP9, ARHGDIA, ARHGDIB, ARHGEF1, ARHGEF12, ARHGEF17, ARHGEF3, ARHGEF7, ARID3A, ARID3B, ARL3, ARL4C, ARL6IP1, ARL8A, ARMCX3, ARPC1B, ARPC2, ARPC3, ARPC4, ARPC5, ARPC5L, ARPP19, ARRB2, ARSD, ASAH1, ASF1B, ASPM, ASPN, ASXL1, ATAD2, ATF3, ATF4, ATOX1, ATP13A2, ATP1A1, ATP1A2, ATP1B1, ATP1B2, ATP1B3, ATP2A1, ATP2B1, ATP2C1, ATP5F1B, ATP5F1E, ATP5IF1, ATP5MC3, ATP5ME, ATP5MF, ATP5MK, ATP6AP1, ATP6AP2, ATP6V0B, ATP6V0D1, ATP6V0E1, ATP6V1B2, ATP6V1F, ATP6V1G1, ATP8B4, AUP1, AURKAIP1, AURKB, AUTS2, B2M, B3GNT5, BAALC, BAG3, BAMBI, BARD1, BASP1, BAX, BAZ1A, BAZ1B, BBX, BCAM, BCAP31, BCAT1, BCL2A1, BCL2L1, BCL3, BCL6B, BCL7A, BEX4, BGN, BHLHE40, BIN1, BIRC5, BLCAP, BLOC1S1, BLVRB, BMP2K, BMP4, BMP5, BMP7, BOC, BOLA3, BRD2, BRD7, BRI3, BRK1, BSG, BST2, BTG1, BTG2, BTG3, BUB1B, BUB3, BZW2, C11orf96, C12orf75, C1QA, C1QB, C1QC, C1QL1, C1QTNF3, C1orf162, C1orf54, C20orf96, C3AR1, C5AR1, C5orf15, C6orf62, CA11, CA12, CABLES1, CACNA2D2, CADM1, CALCRL, CALD1, CALM1, CALM2, CALM3, CALR, CALU, CAMK2N1, CAMTA1, CANX, CAP1, CAP2, CAPG, CAPN6, CAPNS1, CAPZA1, CAPZA2, CAPZB, CARD8, CARMIL1, CAST, CAV1, CAVIN1, CAVIN3, CBLB, CBX2, CBX4, CBX5, CCBE1, CCDC198, CCDC3, CCDC47, CCDC80, CCDC82, CCDC85B, CCL2, CCL3, CCL4, CCM2L, CCN1, CCN2, CCNA2, CCNB2, CCND1, CCND2, CCND3, CCNG2, CCNY, CCR1, CCT2, CCT3, CCT4, CCT5, CCT6A, CCT7, CCZ1, CD109, CD14, CD151, CD163, CD164, CD200, CD248, CD300A, CD34, CD36, CD37, CD4, CD44, CD53, CD59, CD63, CD68, CD74, CD82, CD83, CD84, CD9, CD93, CD99, CDC25A, CDC25B, CDC37, CDC42EP1, CDC42EP3, CDC50A, CDCA3, CDCA4, CDCA5, CDH11, CDH15, CDH2, CDH5, CDH6, CDK1, CDK16, CDK2AP2, CDK4, CDK5RAP2, CDK6, CDKN1A, CDKN1C, CDT1, CDV3, CEBPB, CEBPD, CELF1, CELF2, CELSR2, CEMIP2, CENPF, CENPK, CENPU, CENPV, CENPW, CEP152, CEP78, CERCAM, CERS2, CETP, CFL1, CFL2, CFLAR, CGNL1, CHAD, CHAF1A, CHCHD10, CHD4, CHD7, CHMP1B, CHMP2A, CHPF, CHRNA1, CHRNB1, CHRND, CHST1, CHST11, CHST3, CHSY1, CILP2, CITED2, CKAP4, CKB, CKLF, CLCN5, CLDN1, CLDN11, CLDN3, CLDN4, CLDN5, CLDN6, CLDN7, CLEC11A, CLIC1, CLIC4, CLIC5, CLK3, CLPTM1, CLSTN1, CLSTN3, CLTA, CLTC, CLU, CMBL, CMIP, CMTM3, CMTM4, CMTM6, CMTM7, CNDP2, CNMD, CNN1, CNN2, CNN3, CNOT7, CNPY2, CNPY3, CNTFR, CNTNAP1, COA3, COA8, COBLL1, COL11A1, COL11A2, COL12A1, COL13A1, COL14A1, COL15A1, COL16A1, COL18A1, COL1A1, COL1A2, COL21A1, COL24A1, COL27A1, COL2A1, COL3A1, COL4A1, COL4A2, COL4A5, COL5A1, COL5A2, COL5A3, COL6A1, COL6A2, COL6A3, COL8A1, COL8A2, COL9A1, COL9A2, COL9A3, COLEC12, COLGALT1, COMMD7, COPS9, COPZ2, CORO1A, CORO1C, CORO2B, COTL1, COX4I1, COX5A, COX5B, COX6C, COX7A2, COX7C, COX8A, COXFA4L2, CPAP, CPD, CPE, CPEB4, CPM, CPNE2, CPVL, CPXM1, CRABP1, CRABP2, CRB2, CREB3L1, CREB3L2, CREB5, CREG1, CREM, CRIP2, CRISPLD1, CRISPLD2, CRMP1, CRTAP, CS, CSE1L, CSF1R, CSF2RA, CSGALNACT1, CSNK1D, CSPG4, CSRNP1, CSRP1, CSRP2, CST3, CSTB, CTHRC1, CTNNA1, CTPS1, CTSA, CTSB, CTSC, CTSD, CTSH, CTSL, CTSS, CTSZ, CTTN, CTXN1, CUTA, CUX1, CXADR, CXCL1, CXCL12, CXCL14, CXCL16, CXCL2, CXCL3, CXCL8, CXCR4, CXXC5, CYB5A, CYB5R3, CYBA, CYBB, CYGB, CYP1B1, CYP26B1, CYRIB, CYS1, CYTH3, CYTH4, CYTL1, CYYR1, DAAM2, DAB2, DACH1, DACT1, DAD1, DAG1, DAZAP2, DBI, DBN1, DCN, DCTD, DCTN5, DCTPP1, DDAH2, DDIT3, DDIT4, DDR1, DDR2, DDX1, DDX17, DDX21, DDX41, DEGS1, DEK, DENND5B, DENR, DEPP1, DES, DGKD, DGKZ, DHFR, DHRS3, DHX9, DIAPH1, DIAPH3, DIO3, DIPK1B, DIPK2B, DKK2, DKK3, DLC1, DLK1, DLL4, DMAC1, DNAJA1, DNAJB1, DNAJB6, DNAJC11, DNAJC5, DNAJC9, DNALI1, DNER, DNM2, DNMT1, DNPH1, DOCK6, DOCK9, DOK3, DOK4, DPP4, DPP7, DPP9, DPYSL2, DRAM2, DSC2, DSG2, DSP, DST, DSTN, DTYMK, DUSP1, DUSP2, DUSP23, DUSP3, DUSP4, DUSP6, DUT, DYNC1LI1, DYNC2I1, DYNLRB1, DYNLT1, DYSF, E2F7, E2F8, EBF1, EBF3, ECE1, ECHS1, ECRG4, ECSCR, EDNRA, EEF1B2, EFCAB14, EFHD2, EFNA1, EFNB1, EFNB2, EGFL6, EGFL7, EGLN1, EGR1, EGR2, EGR3, EHD1, EHD2, EHD4, EI24, EIF1, EIF2S2, EIF3D, EIF3M, EIF4A1, EIF4A2, EIF5A, EIF6, ELF3, ELK3, ELL2, ELN, ELOC, ELOVL5, EMC10, EMID1, EMILIN1, EMILIN3, EMP1, EMP3, EMX2, ENAH, ENG, ENO1, ENPEP, ENPP2, ENTPD2, EPAS1, EPB41, EPB41L1, EPB41L2, EPB41L5, EPCAM, EPHA2, EPHA4, EPHB2, EPHB4, EPHX1, EPN1, EPS8, EPYC, ERBB3, ERBB4, ERC1, ERF, ERG, ERH, ERICH1, ERO1A, ERP29, ESAM, ESM1, ETF1, ETS1, ETS2, ETV5, ETV6, EVI2B, EWSR1, EXOC5, EYA1, EYA2, EYA4, EZH2, EZR, F13A1, F2R, F2RL2, FADS1, FADS2, FAM107B, FAM20A, FAM20C, FAM219A, FAM43A, FAM50A, FAM53C, FAM89A, FANCI, FAR2, FARP1, FAT1, FAT4, FBL, FBLIM1, FBLN1, FBLN2, FBLN5, FBN1, FBN2, FBXL7, FBXO21, FBXO5, FBXO7, FBXW5, FCER1G, FCGBP, FCGR2A, FCGR3A, FCGRT, FDPS, FERMT2, FERMT3, FEZ2, FGD5, FGF18, FGFBP2, FGFR1, FGFR2, FGFR3, FGFR4, FGFRL1, FGR, FHL1, FHL3, FIBIN, FILIP1, FILIP1L, FKBP10, FKBP1A, FKBP2, FKBP9, FLI1, FLII, FLNA, FLNB, FLNC, FLOT2, FLRT2, FLRT3, FLT1, FLT4, FMNL1, FMNL3, FMOD, FN1, FNBP1, FNBP1L, FNDC1, FNDC3B, FNDC5, FOLR2, FOS, FOSB, FOSL2, FOXC1, FOXF1, FOXF2, FOXM1, FOXO3, FOXP1, FOXP2, FOXP4, FOXS1, FRAS1, FREM1, FREM2, FRMD4B, FRS2, FRZB, FSCN1, FST, FSTL1, FTH1, FTL, FUS, FXR1, FXYD5, FXYD6, FYB1, FYN, FZD4, FZD8, FZD9, G0S2, G6PC3, GABARAPL1, GABARAPL2, GADD45A, GADD45B, GADD45G, GADD45GIP1, GALM, GALNT11, GALNT2, GANAB, GAP43, GAPDH, GAREM1, GARRE1, GAS1, GAS7, GATA3, GATAD2A, GATM, GBA2, GDE1, GDF10, GEM, GFM1, GFPT2, GFRA1, GGA1, GGH, GGTA1, GIMAP4, GINS2, GIPC1, GJA1, GJA4, GJC1, GLA, GLCE, GLI3, GLIPR1, GLIPR2, GLMP, GLRX3, GLRX5, GLUL, GM2A, GMFG, GNAI2, GNAI3, GNB1, GNB2, GNG11, GNG2, GNG5, GNPDA1, GNPTG, GOLGB1, GOLIM4, GOLM1, GOLPH3, GPC1, GPC3, GPC6, GPI, GPR183, GPRC5A, GPRC5B, GPRC5C, GPSM3, GPX1, GPX3, GPX4, GRAP, GRB10, GRB14, GRB2, GRB7, GRIN2D, GRINA, GRK2, GRK5, GRN, GRSF1, GSN, GSTA4, GSTO1, GSTP1, GTF3A, GTF3C1, GTF3C2, GTF3C6, GTPBP4, GTSE1, GUCY1A1, GUCY1A2, GUCY1B1, GUK1, GYPC, H2AX, H2AZ1, H2AZ2, H2BC21, H4C3, HACD3, HAND2, HAPLN1, HAS2, HAVCR2, HBEGF, HCK, HCLS1, HCST, HDAC7, HDGF, HELLS, HEPH, HERPUD1, HES1, HES4, HES6, HEXA, HEXB, HEXIM1, HEY1, HEYL, HHEX, HHIP, HIC1, HIF1A, HIF3A, HIPK2, HJURP, HK1, HLA-A, HLA-B, HLA-C, HLA-DRA, HLA-DRB1, HLA-E, HLX, HMCN1, HMGA1, HMGA2, HMGB1, HMGB2, HMGB3, HMGN1, HMGN2, HMGXB4, HMOX1, HMOX2, HNF1B, HNRNPA2B1, HNRNPAB, HNRNPC, HNRNPD, HNRNPF, HNRNPK, HNRNPM, HNRNPR, HNRNPUL1, HOMER3, HOXA10, HOXA3, HOXA5, HOXA7, HOXA9, HOXB2, HOXB3, HOXB5, HOXB6, HOXB8, HOXB9, HOXC6, HOXD8, HP1BP3, HPGDS, HSBP1, HSD11B2, HSP90AA1, HSP90AB1, HSP90B1, HSPA12A, HSPA1A, HSPA1B, HSPA5, HSPA8, HSPA9, HSPB1, HSPB6, HSPD1, HSPE1, HSPG2, HSPH1, HTRA1, HYAL2, HYCC1, IARS2, ICAM1, ICAM2, ID1, ID2, ID3, ID4, IDH1, IER2, IER3, IER5, IER5L, IFI16, IFI30, IFI6, IFITM2, IFITM3, IFNGR1, IFNGR2, IGDCC3, IGDCC4, IGF1, IGF2, IGF2BP1, IGFBP2, IGFBP3, IGFBP4, IGFBP5, IGFBP7, IGSF3, IKBIP, IKZF4, IL10RA, IL11RA, IL13RA1, IL16, IL17RD, IL1B, IL1R1, IL1RN, IL32, IL3RA, IL6R, IL6ST, ILF3, ILK, INHBA, INSIG1, INSR, IPO9, IQGAP1, IQGAP2, IQSEC1, IRAG1, IRF1, IRF8, ISG15, ISLR, ISYNA1, ITFG1, ITGA1, ITGA10, ITGA11, ITGA3, ITGA5, ITGA8, ITGA9, ITGAV, ITGB1, ITGB1BP1, ITGB2, ITGB5, ITIH2, ITIH5, ITIH6, ITM2A, ITM2B, ITM2C, ITPKB, ITPR1, ITPRID2, ITPRIPL2, ITSN2, IVNS1ABP, JADE3, JAK1, JAM3, JARID2, JCAD, JPT1, JUN, JUNB, JUND, JUP, KANK2, KARS1, KAZN, KBTBD11, KCNC3, KCNH2, KCNJ15, KCTD1, KDELR2, KDM1A, KDM2B, KDM6B, KDR, KIAA0319L, KIAA0930, KIAA1217, KIF11, KIF12, KIF15, KIF18B, KIF1C, KIF20A, KIF20B, KIF22, KIF23, KIF26B, KIF2C, KIFC1, KIRREL1, KIRREL2, KITLG, KLF10, KLF2, KLF3, KLF4, KLF5, KLF6, KLF7, KLHL24, KLHL29, KLHL41, KLK6, KPNA2, KPNB1, KREMEN1, KRT18, KRT19, KRT8, KTN1, LAIR1, LAMA1, LAMA2, LAMA4, LAMA5, LAMB1, LAMC1, LAMC3, LAMP1, LAMP2, LAMTOR1, LAMTOR2, LAMTOR4, LAMTOR5, LAP3, LAPTM4B, LAPTM5, LARP1, LASP1, LCP1, LCP2, LDHA, LDHB, LEF1, LENG8, LEPROT, LGALS1, LGALS3, LGALS3BP, LGALS8, LGALS9, LGMN, LHFPL6, LHX1, LIF, LIFR, LIG1, LILRB2, LIMCH1, LIMD2, LIMS1, LINGO1, LIPA, LLGL2, LMAN2, LMBRD1, LMNA, LMNB1, LMNB2, LMO2, LMOD1, LOX, LOXL1, LOXL2, LPAR6, LPP, LRATD1, LRATD2, LRP1, LRP10, LRPAP1, LRRC32, LRRC59, LRRFIP1, LRRN1, LSAMP, LSM4, LST1, LTAP1, LTBP1, LTBP4, LTBR, LUM, LXN, LYN, LYPD1, LYPLA2, LYVE1, LYZ, LZTS2, M6PR, MAB21L1, MACF1, MACROH2A1, MACROH2A2, MAD2L1, MADCAM1, MAF, MAF1, MAFB, MAFF, MAFG, MAGI1, MAL2, MAN1A1, MANF, MAP1B, MAP1LC3B, MAP2K3, MAP3K1, MAP3K11, MAP3K20, MAP3K8, MAP4K2, MAP4K4, MAPK3, MAPKAPK2, MAPKAPK3, MAPRE1, MARCKS, MARCKSL1, MAST4, MAT2A, MATN1, MATN2, MATN3, MATN4, MAZ, MCAM, MCL1, MCM2, MCM3, MCM4, MCM7, MCM8, MDFI, MDH2, MDK, MECOM, MED15, MED25, MEF2C, MEGF10, MEIS1, MEIS2, MELK, MEOX2, MEST, METRNL, MEX3A, MEX3B, MFAP2, MFAP4, MFGE8, MFHAS1, MFSD1, MFSD12, MGAT1, MGAT4B, MGAT5, MGP, MGST2, MGST3, MICALL1, MID1, MIDN, MITF, MKI67, MKNK1, MLLT11, MLXIP, MME, MMP11, MMP14, MMP16, MMP2, MMP24OS, MMRN2, MN1, MOB1A, MOB3B, MOXD1, MPC2, MPEG1, MPHOSPH9, MPP1, MPRIP, MPZL2, MRC2, MRLN, MRPL14, MRPL20, MRPL32, MRPL33, MRPL37, MRPL52, MRPS5, MRS2, MS4A6A, MS4A7, MSC, MSH2, MSH6, MSI1, MSI2, MSN, MT-ATP6, MT-CO1, MT-CO2, MT-CO3, MT-CYB, MT-ND1, MT-ND4, MT-ND5, MT2A, MTDH, MTHFD1, MTPN, MTSS2, MUC1, MVB12A, MXD1, MXD3, MXRA5, MXRA8, MYADM, MYBL2, MYC, MYCT1, MYD88, MYDGF, MYEF2, MYH11, MYH3, MYH9, MYL1, MYL11, MYL12A, MYL12B, MYL4, MYL6, MYL9, MYLIP, MYLK, MYO10, MYO1B, MYO1C, MYO1E, MYO1F, MYO6, MYO9B, MYOCD, MYOD1, MYOG, N4BP1, NAA38, NACA, NACC1, NAGA, NAGK, NAMPT, NAPA, NARF, NASP, NAV2, NBL1, NBPF10, NBPF15, NCAM1, NCAPD2, NCAPG, NCAPG2, NCAPH, NCF2, NCKAP1L, NCOA1, NCOA4, NCSTN, NDFIP1, NDRG1, NDRG2, NDUFA1, NDUFA5, NDUFB1, NDUFB10, NDUFB2, NDUFB3, NDUFB9, NDUFS6, NEB, NEBL, NECAP2, NECTIN1, NECTIN2, NEDD4L, NEDD9, NES, NEXN, NFATC2IP, NFE2L1, NFE2L2, NFIA, NFIB, NFIC, NFIX, NFKB1, NFKB2, NFKBIA, NFKBID, NFKBIZ, NGFR, NHERF1, NHERF2, NHP2, NHSL3, NIBAN2, NID1, NID2, NINJ1, NIPSNAP1, NKD1, NLRP1, NME1, NOL4L, NOP10, NOP56, NOTCH1, NOTCH2, NOTCH3, NOTCH4, NOVA2, NPC2, NPDC1, NPEPPS, NPHS1, NPHS2, NPL, NPNT, NQO1, NR2F1, NR2F2, NR2F6, NR4A1, NR4A2, NR4A3, NRARP, NREP, NRK, NRM, NRP1, NRP2, NSD2, NSMF, NT5E, NTNG1, NTRK2, NUAK2, NUCB1, NUCKS1, NUCLEOLIN, NUDT3, NUF2, NUP62, NUPR1, NUSAP1, OAF, OAT, OAZ1, OAZ2, OBSL1, OCIAD2, ODC1, OGFRL1, OGN, OLFM2, OLFM3, OLFML1, OLFML2B, OLR1, ORAI2, ORC4, ORC6, OS9, OSR2, OST4, OTUB1, OTUD1, OXSR1, P3H2, P4HA1, P4HB, PA2G4, PABPC1, PABPN1, PAG1, PAICS, PAK1, PAK2, PAK4, PALD1, PALLD, PALS1, PAM, PAPOLA, PAPPA, PAPSS2, PARD3B, PARM1, PARP1, PARP2, PARVB, PATZ1, PAWR, PAX2, PAX7, PAX8, PBRM1, PBX1, PBX2, PBX3, PCBD1, PCBP4, PCDH12, PCDH17, PCDH18, PCDH7, PCED1A, PCLAF, PCMTD2, PCNA, PCNT, PCOLCE, PCSK1N, PDE4B, PDE4DIP, PDE5A, PDE6B, PDGFB, PDGFC, PDGFRA, PDGFRB, PDIA3, PDIA4, PDK4, PDLIM1, PDLIM2, PDLIM3, PDLIM4, PDLIM5, PDLIM7, PDPN, PDXK, PDZRN3, PEA15, PEAK1, PEAR1, PEG10, PELI1, PENK, PEPD, PER1, PET100, PFDN5, PFKFB3, PFKL, PFN1, PGAP4, PGAP6, PGD, PGF, PGK1, PHACTR2, PHACTR4, PHC2, PHF19, PHGDH, PHLDA1, PHLDB1, PHYH, PIEZO1, PIEZO2, PIM1, PIM3, PITPNA, PITX1, PITX2, PKDCC, PKIG, PKM, PKN1, PKNOX2, PKP4, PLAC9, PLAGL1, PLAGL2, PLAT, PLAU, PLAUR, PLCB2, PLCD3, PLCE1, PLD3, PLEC, PLEK, PLEKHA1, PLEKHB2, PLEKHG2, PLEKHH1, PLEKHH2, PLEKHH3, PLIN2, PLK2, PLOD1, PLOD2, PLOD3, PLP2, PLPP3, PLS3, PLSCR1, PLTP, PLVAP, PLXDC1, PLXDC2, PLXNA2, PLXNB1, PLXNB2, PLXND1, PMEPA1, PMP22, PNKD, PNMA1, PNP, PNPLA2, PNRC1, PODXL, POGLUT3, POLR2A, POMP, PON2, POSTN, POU2F2, POU3F3, PPIA, PPIF, PPM1F, PPP1CA, PPP1R12A, PPP1R14B, PPP1R15A, PPP1R18, PPP1R9A, PPP2CB, PPP2R2A, PPP4R2, PPT1, PRC1, PRCP, PRDX1, PRDX2, PRDX6, PRELP, PREX1, PRKAB1, PRKAR1A, PRKCB, PRKD2, PRKDC, PRMT1, PRNP, PROCR, PRR11, PRR13, PRRC2C, PRRX1, PRSS23, PRSS35, PRSS8, PRXL2A, PSAP, PSD3, PSIP1, PSMA4, PSMA6, PSMA7, PSMB3, PSMB5, PSMC3, PSMC4, PSMC5, PSMD1, PSMD6, PSMD7, PSMD8, PSME4, PSMF1, PTAFR, PTBP1, PTBP3, PTCH1, PTEN, PTGDS, PTGES3, PTGFRN, PTGR1, PTH1R, PTMA, PTMS, PTN, PTOV1, PTP4A1, PTP4A3, PTPN1, PTPN12, PTPN13, PTPN14, PTPN18, PTPN2, PTPN3, PTPN6, PTPRB, PTPRC, PTPRD, PTPRE, PTPRF, PTPRM, PTPRO, PTTG1, PTTG1IP, PTX3, PXDC1, PXDN, PXN, PYGL, QKI, QPRT, RAB11A, RAB11FIP1, RAB11FIP2, RAB20, RAB2A, RAB31, RAB3IL1, RAB3IP, RAB5C, RAB6A, RAB7A, RABGAP1, RABL6, RACGAP1, RACK1, RAD21, RAD23B, RAI14, RALA, RALB, RALGDS, RALY, RAMP2, RAN, RANBP1, RANBP2, RAP1A, RAPGEF1, RAPGEF2, RAPGEF5, RAPH1, RAPSN, RARG, RASGRP3, RASIP1, RASL12, RASSF2, RASSF3, RASSF4, RBBP4, RBM17, RBM23, RBM24, RBM47, RBM8A, RBMS1, RBP1, RBPJ, RBPMS, RCC1, RCC2, RCN2, RCN3, RCSD1, RDX, REEP5, REPIN1, RERE, RESF1, RETN, RETREG1, RFC2, RFC3, RFC5, RFLNA, RFLNB, RGCC, RGL2, RGL3, RGMA, RGP1, RGS1, RGS10, RGS16, RGS19, RGS2, RGS3, RGS5, RHEB, RHOA, RHOB, RHOBTB3, RHOC, RHOG, RHOJ, RILPL2, RIPOR1, RNASE1, RNASET2, RNF130, RNF150, RNF181, RNF19A, RNF213, RNF220, RNF44, RNH1, ROBO2, ROBO4, ROR1, RPA1, RPL12, RPL13, RPL18A, RPL29, RPL35, RPL36A, RPL36AL, RPL38, RPL39, RPL41, RPL7A, RPLP0, RPLP1, RPN2, RPS18, RPS19BP1, RPS2, RPS26, RPS27L, RPS28, RPS4Y1, RPS6KA2, RRBP1, RRM1, RRM2, RSL1D1, RSPO3, RSRP1, RSU1, RTCB, RTL8A, RTN3, RTN4, RUNX1, RUNX1T1, S100A1, S100A10, S100A11, S100A13, S100A16, S100A4, S100A6, S100A9, S100B, S1PR2, S1PR3, SAE1, SALL1, SAMD1, SAMD11, SAMD4B, SAMHD1, SAMSN1, SARAF, SAT1, SAT2, SBK1, SCAMP2, SCARA3, SCARB1, SCARB2, SCARF2, SCN3B, SCPEP1, SCRIB, SCUBE3, SDC2, SDC4, SDCBP, SDK2, SEC13, SEC14L1, SEC61G, SELENOK, SELENON, SELENOP, SELENOT, SELENOW, SEMA3A, SEMA3B, SEMA3G, SEMA4C, SEMA4D, SEMA5A, SEMA5B, SEMA6A, SERBP1, SERF2, SERINC1, SERINC3, SERPINB1, SERPINB9, SERPINE1, SERPINE2, SERPINF1, SERPINF2, SERPING1, SERPINH1, SERTAD4, SESN3, SET, SEZ6L2, SF3B3, SFRP1, SFRP2, SFT2D1, SFXN2, SGCA, SGCD, SGK1, SH2B3, SH2D3C, SH3BGRL, SH3BGRL3, SH3BP1, SH3BP5, SH3KBP1, SH3RF1, SHANK3, SHC1, SHD, SHE, SHISA2, SHKBP1, SHOX2, SIGLEC1, SIK1, SINHCAF, SIPA1L2, SIRPA, SIRT2, SIX1, SIX2, SKA2, SKIL, SKP1, SKP2, SLC11A1, SLC12A2, SLC15A3, SLC16A1, SLC16A3, SLC1A3, SLC1A5, SLC25A13, SLC25A23, SLC25A25, SLC25A37, SLC25A4, SLC25A5, SLC27A3, SLC29A1, SLC2A1, SLC2A3, SLC38A1, SLC38A2, SLC39A1, SLC3A2, SLC41A1, SLC43A2, SLC43A3, SLC48A1, SLC6A1, SLC75A1, SLC7A11, SLC7A8, SLCO2B1, SLF2, SLIRP, SLIT2, SLIT3, SLITRK6, SMAD1, SMAD6, SMAGP, SMAP2, SMARCA4, SMARCB1, SMARCC1, SMARCC2, SMARCD1, SMC1A, SMC2, SMC3, SMC4, SMC6, SMIM24, SMOC2, SMS, SMTN, SMTNL2, SNAI1, SNAI2, SNAP23, SNED1, SNN, SNRPB, SNRPF, SNRPN, SNX2, SNX3, SNX6, SOCS1, SOCS3, SOD2, SOD3, SORBS2, SORL1, SOST, SOX11, SOX17, SOX18, SOX4, SOX5, SOX6, SOX8, SOX9, SPAG5, SPARC, SPARCL1, SPATA13, SPATS2L, SPC24, SPG21, SPI1, SPINT1, SPINT2, SPOCK1, SPOCK2, SPON1, SPON2, SPP1, SPRED2, SPRY1, SPRY2, SPRY4, SPTAN1, SPTBN1, SQSTM1, SRA1, SRF, SRGAP1, SRGAP2, SRGN, SRI, SRP14, SRP9, SRPX, SRSF2, SRSF5, SRSF9, SSBP3, SSH2, SSR3, SSRP1, ST3GAL1, ST3GAL6, ST6GAL2, ST6GALNAC2, ST6GALNAC3, ST8SIA2, STAB1, STARD3NL, STAT1, STAT3, STC1, STC2, STING1, STIP1, STK10, STK24, STK26, STK39, STMN1, STOM, STON2, STOX2, STRA6, STRAP, STRN4, STT3B, STX3, STX7, STXBP6, SULF1, SULF2, SULT1E1, SUN2, SUPT16H, SUSD5, SVIL, SYAP1, SYK, SYNE2, SYNGR2, SYNPO, TACC1, TACC3, TAF1D, TAGLN, TAGLN2, TANC1, TAOK3, TAPBP, TAX1BP1, TAX1BP3, TBC1D1, TBX1, TBX18, TBX2, TBX3, TBX5, TBXAS1, TCEA2, TCEAL3, TCF21, TCF4, TCF7L2, TCIM, TEAD3, TECPR1, TECR, TENM3, TENT5A, TES, TET3, TEX264, TFAP2A, TFDP1, TFPI, TFRC, TGFB1, TGFB1I1, TGFB2, TGFB3, TGFBI, TGFBR2, TGFBR3, TGIF1, TGM2, TGOLN2, THBS1, THBS2, THBS4, THOC6, THSD1, THSD4, THSD7A, THY1, TIAL1, TIE1, TIMELESS, TIMM8B, TIMP1, TIMP2, TIMP3, TIPE1, TJP1, TJP2, TK1, TKT, TLE1, TLN1, TLNRD1, TM2D2, TM4SF1, TM4SF18, TM9SF2, TMBIM1, TMBIM6, TMCC3, TMCO1, TMED4, TMED9, TMEM106B, TMEM109, TMEM123, TMEM132A, TMEM132C, TMEM150C, TMEM158, TMEM200C, TMEM205, TMEM219, TMEM245, TMEM255B, TMEM258, TMEM50A, TMEM52B, TMEM88, TMEM97, TMPO, TMPRSS4, TMSB10, TMSB15A, TMSB4X, TNC, TNFAIP1, TNFAIP2, TNFAIP3, TNFRSF10D, TNFRSF12A, TNFRSF19, TNFRSF1A, TNFRSF1B, TNFRSF25, TNIK, TNIP1, TNNI1, TNNT1, TNNT2, TNPO1, TNS2, TNS3, TOB1, TOMM20, TOP1, TOP2A, TOP2B, TOX3, TP53I11, TPD52L2, TPI1, TPM1, TPM2, TPM3, TPM4, TPP1, TPPP3, TPT1, TPX2, TRABD2B, TRAF4, TRAF7, TRAM2, TRAPPC1, TRIB1, TRIB2, TRIB3, TRIM24, TRIM8, TRIO, TRIOBP, TROAP, TRPS1, TSC22D1, TSC22D2, TSC22D3, TSHZ2, TSHZ3, TSPAN12, TSPAN14, TSPAN18, TSPAN3, TSPAN6, TSPAN7, TSPAN9, TSPO, TSPYL2, TSR2, TSR3, TTF1, TTL, TTN, TUBA1A, TUBA1B, TUBA1C, TUBB, TUBB2A, TUBB2B, TUBB4A, TUBB4B, TUBB6, TXN, TXNDC17, TXNIP, TYMP, TYMS, TYRO3, TYROBP, UACA, UBA1, UBA52, UBALD2, UBB, UBC, UBE2C, UBE2G2, UBE2H, UBE2I, UBE2J1, UBE2Q1, UBE2S, UBXN4, UBXN6, UCHL1, UCMA, UCP2, UGP2, UNC5B, UNC5C, UNCX, UQCRB, UQCRFS1, USP1, USP25, USP36, USP9X, UTRN, VAMP2, VAMP3, VAMP5, VAMP8, VANGL2, VASH1, VASH2, VASN, VASP, VAT1, VAV3, VCAN, VCL, VDAC2, VEGFA, VGLL2, VGLL4, VIM, VKORC1, VMP1, VPS26A, VPS29, VPS35, VSIG4, VSIR, VSTM4, WAS, WASF3, WBP2, WDR1, WEE1, WFDC2, WIF1, WIPF1, WIPI2, WNK4, WNT2B, WNT4, WNT5A, WRNIP1, WT1, WWC2, WWP2, WWTR1, XBP1, XPNPEP1, XRCC5, XYLT1, YBX1, YBX3, YES1, YIPF3, YPEL3, YTHDF2, YWHAB, YWHAE, YWHAH, YWHAZ, ZBED1, ZBED3, ZBTB10, ZBTB38, ZBTB7C, ZC3HAV1, ZEB1, ZEB2, ZFAND3, ZFHX3, ZFHX4, ZFP36, ZFP36L1, ZFP36L2, ZFR, ZIC1, ZIC2, ZNF106, ZNF185, ZNF24, ZNF385A, ZNF395, ZNF44, ZNF462, ZNF503, ZNF516, ZNF608, ZNF664, ZNF703, ZNRF3, ZSWIM6, ZWINT, ZYX
Column: mmc3.xlsx-mesoderm-gene
Caption: into 17 cell types (Figure 1C) and annotated using typical cell-specific markers (Figure S1B; **Table S2**)  Table S2. Markers for cell annotation, related to Figures 1 and 2

Paper: PMC10724075 (part 5 of 5)
